Paper: PMC6194680
Source: Rummagene, which extracts columns of genes from supplementary tables. Genes are given as human symbols even where the study used another organism, and not in the table's order.

Column: 40560_2018_Article_340.nxml--Antigen_CD
Caption: are CD11b for leukocytes, CD14 for monocytes, CD41 for platelets, CD105 for endothelial cells, CD**2**  Surface antigensCD41CD42aCD42bCD42dCD61CD62PCD63CD11aCD11bCD13CD14CD16CD66bCD31CD51CD54CD62ECD105CD144CD146CD235aCD238CD142
Genes (18): F3, GP9, ANPEP, ITGAV, SELE, GYPA, MCAM, CEACAM8, ICAM1, ITGA2B, KEL, CD63, PECAM1, ITGB3, CDH5, SELP, CD14, GP5
